Paper: PMC13705330
Source: Rummagene, which extracts columns of genes from supplementary tables. Genes are given as human symbols even where the study used another organism, and not in the table's order.

Column: v1.xml-Table_2-Target_Gene
Genes (6): SAT1, CD44, SLC7A11, STIL, PCLAF, TFRC
